Source: Rummagene, which extracts columns of genes from supplementary tables. Genes are given as human symbols even where the study used another organism, and not in the table's order.

Genes (142): ALG11, AMPD2, ARMC10, ASRGL1, BCAP31, BET1L, BMI1, BRCA1, CBX4, CCN1, CCNYL1, CDC42EP3, CDK16, CENPC, CENPK, CHCHD4, CIC, CNTROB, CPEB4, DAPP1, DIS3, DKC1, DKK1, DMTF1, DMXL1, DNAAF2, DOK4, EGLN3, EIF1AX, EIF2S3, EMC7, EPB41L4A, EPC1, ERMP1, ERP44, FAM193B, FANCM, FBXO45, FGL1, GALNT3, GIP, GLA, GUCA1A, H2AC11, H2BC15, HDAC6, HIPK1, HMCN1, HNRNPDL, HNRNPR, HNRNPUL2, HSF2BP, IRF6, KDM3B, KDSR, KLHL21, LARS1, MAB21L3, MAOA, MAP3K1, MAPK8, MCAT, MDFIC, MED12, METTL27, MIA3, MTF1, MYADM, NAA11, NBDY, NCKAP1, NCOA1, NEFH, NONO, NOP53, NUDT10, NUDT14, NUP43, NUPR1, OTUD7B, PARD3, PAXBP1, PBDC1, PCDH17, PGRMC1, PHB2, PHF14, PHF6, PITHD1, PKIA, PLAGL1, PRELID1, PRKCI, PRMT5, PRPS1, PSMA3, PTS, PUS3, RAD18, RAPH1, RASAL3, RASSF1, RBM10, RBMX, RNF11, RNF113A, RNPC3, ROBO4, ROS1, RPL14, RPL38, RPS12, RPS18, RPSA, RSL24D1, SAT1, SHMT2, SLC35A4, SLC9A1, SMS, SNRPA, SNRPN, SPATS2, SPTAN1, STEAP1, STIL, TATDN1, TENT5B, TES, TKT, TMEM209, TMEM35B, TNIP1, TRIM8, TRNT1, UBE2Q2, UPRT, UTP14A, VBP1, WDR44, WDR72, ZFHX3
Column: mmc5.xlsx-ST5A-Unnamed_1

Genes (17): ALX4, ARNT2, BATF3, EMX1, EN2, FIGLA, HES6, MYB, MYBL1, NFIA, NR1D1, PAX1, PLAG1, RFX3, SMAD3, ZFP42, ZKSCAN1
Column: mmc5.xlsx-ST5B-Unnamed_1

Paper: PMC12020880
